Paper: PMC4062872
Gene lists read by software from the paper's tables and supplementary files (Rummagene). Names were converted to human gene symbols, whatever the organism studied; row order is not kept.

Column: v1.xml-Table_1-Cellular_target
Genes (22): BCLAF1 NFIB BACH1 SPI1 SMAD2 RBL2 IKBKE NFKBIA DICER1 BBC3 TAB2 RREB1 MYD88 SMAD5 IRAK1 CXCL16 MAF1 GPM6B THBS1 MICB CASP3 CCNE2
